Paper: PMC13710557
Source: Rummagene, which extracts columns of genes from supplementary tables. Genes are given as human symbols even where the study used another organism, and not in the table's order.

Column: mmc1.pdf-37-Unnamed_3; mmc5.pdf-66-Unnamed_3
Genes (10): ANKRD12, ARHGAP24, ARHGEF11, FAM20B, MACC1, PDK4, RHOT1, SLC9A9, SLIT2, ZNF536

Column: mmc1.pdf-40-Unnamed_1; mmc5.pdf-69-Unnamed_1
Genes (9): ADARB1, ANGPTL2, AP5B1, APP, CCDC141, CDH23, CIROP, CPNE4, CUX2

Column: mmc1.pdf-41-Unnamed_0; mmc5.pdf-70-Unnamed_0
Genes (14): CUX2, DCC, DENND5A, ETNK1, FAM219A, FGF9, FLNB, HCK, IL1R1, IL1RAP, ING1, L1TD1, LCN2, SIRAL1

Column: mmc1.pdf-42-LDLRAD4; mmc5.pdf-71-LDLRAD4
Genes (10): COXFA4, MT2A, NPAS1, RNF4, SIAH3, SLC2A9, SMURF2, SPATA6L, TFRC, ZNF846

Column: mmc1.pdf-43-Unnamed_5; mmc5.pdf-72-Unnamed_5
Genes (10): B3GNT7, DCC, DORIP1, HNRNPM, IQCK, KHDRBS2, MFSD2A, POM121C, RAB8B, TMEM135

Column: mmc3.xlsx-Sheet1-Unnamed_1
Genes (73): AFF1, ALCAM, ANGPT1, ARHGAP10, ATP2B2, B3GNT2, BICC1, BNC2, BNIP2, CAP1, CFH, COL14A1, COL6A3, COL8A1, CPED1, CSDE1, CTNND2, CYBRD1, DKK2, DPYD, DSG2, EFEMP1, FAT4, FBLN5, FBXL5, FRZB, GABRA1, GNG7, IFNGR1, ITGA1, JCAD, KLF4, KPNA4, LEPR, LHFPL6, MAP2, MBNL1, MEOX2, NAMPT, NCAM2, NOTCH2, NSG2, NUS1, PAWR, PCF11, PCLO, PDE3A, PDK4, PDLIM5, PELI1, PGRMC2, PHLDB2, PLSCR4, PLXDC2, PRSS23, PTPRZ1, RELL1, ROCK1, RPL34, SEMA4A, SFRP2, SLC1A3, SLC4A4, SNX6, SOD3, STOM, SWAP70, SYT1, TBX15, TGFBR2, TMTC1, UQCRB, UTRN
